Paper: PMC5559962
Source: Rummagene, which extracts columns of genes from supplementary tables. Genes are given as human symbols even where the study used another organism, and not in the table's order.

Column: jcav08p2010.nxml--Parameters
Caption: t test showed that among the 61 prognostic SLC genes, 26 were downregulated and 2**3**  Comparision of ccRCC tumors versus adjacent normal tissues in SLCsMeanSLC2A13SLC4A5SLC4A8SLC5A5SLC5A6SLC6A15SLC6A19SLC6A7SLC7A9SLC9A3R2SLC9A5SLC10A2SLC10A5SLC10A6SLC11A2SLC12A4SLC12A7SLC12A8SLC13A4SLC14A1SLC16A8SLC17A1SLC17A5SLC17A7SLC18A3SLC20A1SLC22A2SLC22A20SLC24A6SLC25A14SLC25A19SLC25A23SLC25A27SLC25A28SLC25A29SLC25A35SLC25A37SLC25A39SLC25A46SLC26A1SLC26A8SLC30A1SLC35A3SLC35B2SLC35B4SLC35D3SLC35E4SLC35F3SLC35F5SLC38A10SLC38A11SLC38A6SLC39A3SLC39A9SLC40A1SLC44A4SLC45A2SLC47A1SLCO2A1SLCO4C1SLCO5A1
Genes (67): NHERF2 SLC10A2 SLC10A3 SLC10A5 SLC10A6 SLC11A2 SLC12A4 SLC12A7 SLC12A8 SLC13A4 SLC14A1 SLC16A8 SLC17A1 SLC17A5 SLC17A7 SLC18A3 SLC20A1 SLC22A2 SLC25A14 SLC25A19 SLC25A23 SLC25A27 SLC25A28 SLC25A29 SLC25A35 SLC25A37 SLC25A39 SLC25A46 SLC26A1 SLC26A8 SLC2A13 SLC30A1 SLC35A3 SLC35B2 SLC35B4 SLC35D3 SLC35E4 SLC35F1 SLC35F3 SLC35F5 SLC38A10 SLC38A11 SLC38A6 SLC39A3 SLC39A9 SLC40A1 SLC43A3 SLC44A1 SLC44A4 SLC45A2 SLC45A4 SLC46A2 SLC47A1 SLC4A5 SLC4A8 SLC5A5 SLC5A6 SLC6A15 SLC6A19 SLC6A7 SLC7A9 SLC8B1 SLC9A5 SLCO2A1 SLCO4C1 SLCO5A1 TBXT

Column: jcav08p2010.nxml--Gene_Name
Genes (60): NHERF2 SLC10A2 SLC10A5 SLC10A6 SLC11A2 SLC12A4 SLC12A7 SLC12A8 SLC13A4 SLC14A1 SLC16A8 SLC17A1 SLC17A5 SLC17A7 SLC18A3 SLC20A1 SLC22A2 SLC25A14 SLC25A19 SLC25A23 SLC25A27 SLC25A28 SLC25A29 SLC25A35 SLC25A37 SLC25A39 SLC25A46 SLC26A1 SLC26A8 SLC2A13 SLC30A1 SLC35A3 SLC35B2 SLC35B4 SLC35D3 SLC35E4 SLC35F3 SLC35F5 SLC38A10 SLC38A11 SLC38A6 SLC39A3 SLC39A9 SLC40A1 SLC44A4 SLC45A2 SLC47A1 SLC4A5 SLC4A8 SLC5A5 SLC5A6 SLC6A15 SLC6A19 SLC6A7 SLC7A9 SLC8B1 SLC9A5 SLCO2A1 SLCO4C1 SLCO5A1
